Source: Rummagene, which extracts columns of genes from supplementary tables. Genes are given as human symbols even where the study used another organism, and not in the table's order.

Genes (48): ANGPTL4, ANKRD37, APLN, ASPHD2, CADM1, CHAC1, CHI3L1, CILP2, COL15A1, COMP, COXFA4L2, CPA4, CPZ, CRLF1, CXCL16, DACT1, DAPK1, DDIT4, DEPP1, FGF9, FMOD, HILPDA, IL26, KRT34, LOXL3, MOCOS, MSC, MTHFD2, NRCAM, PAPPA2, PDLIM3, PFKFB4, PRG4, PTPRD, RBP4, RDH10, SCRG1, SFRP4, SLC2A5, SLC7A5, SPAG4, SPON1, TFAP2B, THBS4, TRIB3, UNC5B, VCAM1, WNT2
Column: pone.0059056.pdf-0-Gene_Symbol

Genes (49): ADGRL2, ANLN, ASPM, CD109, CENPF, CENPK, CEP55, CKAP2, CTSK, DLGAP5, ECT2, EEA1, GALNT5, GAS2L3, GGH, HELLS, HMCN1, HMMR, IL13RA2, ITGA2, KIF11, KIF18A, KIF20B, KIF23, KIF5B, KIT, KITLG, KNL1, MELK, MKI67, MMP1, MMP3, NCAPG, NUF2, PBK, PODXL, RECQL, ROCK1, SCIN, SEMA3A, SERPINB2, SHCBP1, SMC2, TFPI, TFPI2, TOP2A, TRPC4, TTK, VPS13C
Column: pone.0059056.pdf-1-Gene_Symbol

Genes (1280): AASS, ABCA5, ABCA6, ABCD3, ABCE1, ABI1, ABRAXAS1, ACAD11, ACADM, ACADSB, ACAP2, ACAT1, ACAT2, ACBD5, ACER3, ACSL3, ACSL4, ADAM10, ADD3, ADGRL2, ADGRL4, ADK, ADSS2, AGL, AGO4, AGTPBP1, AHI1, AHR, AIMP1, AK5, AKAP11, AKAP9, ALCAM, ALG11, ALKBH8, ALMS1, ALPK2, AMD1, ANGEL2, ANKMY2, ANKRD12, ANKRD26, ANKRD28, ANKRD29, ANLN, ANO3, ANO4, ANP32E, ANPEP, ANTXR2, ANXA1, ANXA4, AP1AR, AP3B1, AP5M1, APAF1, APC, API5, APLP2, APPBP2, AQR, ARFGEF1, ARGLU1, ARHGAP12, ARHGAP18, ARHGAP24, ARHGAP5, ARHGEF12, ARID4A, ARID4B, ARIH1, ARL1, ARMCX1, ARMCX3, ARSJ, ARSK, ASAH1, ASAP1, ASCC3, ASH1L, ASPH, ASPM, ASPN, ATAD1, ATAD2, ATAD5, ATF7IP, ATG2B, ATG3, ATG4A, ATG4C, ATL2, ATM, ATP11C, ATP13A3, ATP1B3, ATP2B1, ATP2B4, ATP2C1, ATP6V1C1, ATP8B1, ATR, AURKA, B3GALNT1, B3GNT2, BAALC, BAZ1A, BAZ2B, BBS10, BBS7, BCAP29, BCCIP, BCLAF3, BDP1, BET1, BIRC2, BIRC6, BIVM, BLM, BLOC1S6, BLTP3B, BLZF1, BMERB1, BMI1, BMP2K, BMPER, BMS1, BOD1L1, BORA, BPTF, BRCA2, BRIP1, BRMS1L, BRWD1, BTAF1, BUB1, BUB1B, BUB3, C12orf75, C2CD5, C9orf72, CAB39L, CABLES1, CACNA2D1, CALD1, CAMK2D, CAMK2N1, CAMSAP2, CAPRIN2, CAPZA2, CARNMT1, CASP8AP2, CAV2, CCAR1, CCBE1, CCDC112, CCDC14, CCDC15, CCDC18, CCDC186, CCDC47, CCDC77, CCDC82, CCDC88A, CCDC91, CCNA2, CCNB1, CCNB2, CCND1, CCNE2, CCNL1, CCP110, CCSER2, CD109, CD2AP, CD36, CD44, CD46, CD59, CDC27, CDC42BPA, CDC42EP3, CDC50A, CDC5L, CDC7, CDC73, CDCA2, CDIN1, CDK12, CDK17, CDK6, CDKN3, CENPE, CENPF, CENPI, CENPK, CENPP, CENPU, CEP112, CEP128, CEP135, CEP162, CEP192, CEP290, CEP350, CEP55, CEP57, CEP83, CEP97, CERT1, CFL2, CHD1, CHD9, CHEK1, CHM, CHMP2B, CHN1, CHUK, CHURC1, CIP2A, CIT, CKAP2, CKAP2L, CKAP5, CLCN3, CLDN11, CLEC2B, CLGN, CLIP1, CLK1, CLK4, CLSPN, CLTC, CNTLN, CNTRL, COG6, COL14A1, COLEC12, COPB1, COQ10B, COX11, CPAP, CPD, CPEB2, CPEB4, CPLANE1, CPNE8, CREBRF, CREBZF, CSE1L, CSPP1, CSTF3, CTHRC1, CTNNAL1, CTR9, CTSK, CTSL, CTSS, CUL2, CUL3, CUL4B, CUL5, CWF19L2, CYLD, CYRIB, DBF4, DCBLD2, DCK, DCN, DCPH1, DCTN6, DDHD1, DDIAS, DDX1, DDX21, DDX3X, DDX46, DDX52, DEK, DENND2C, DENND4A, DENND4C, DHX29, DHX36, DIAPH2, DIAPH3, DICER1, DIS3, DLD, DLGAP5, DMTF1, DMXL1, DMXL2, DNAJC10, DNAJC13, DNAJC24, DNMBP, DNTTIP2, DOCK10, DOCK11, DOCK5, DOCK7, DOP1A, DPM1, DPP4, DPP8, DSN1, DST, DTL, DTWD1, DYNLT3, DZIP3, E2F7, E2F8, ECHDC1, ECT2, EDEM3, EDNRA, EEA1, EHBP1, EHHADH, EID1, EIF2AK2, EIF3A, EIF5, EIF5A2, EIF5B, ELK3, EML4, EMX2, ENPP2, ENY2, EOGT, EPB41L2, EPB41L3, EPC2, EPM2AIP1, ERBIN, ERCC5, ERCC6, ERCC6L2, ERI1, ERI2, ERLEC1, ESCO1, ESD, ESF1, ETNK1, ETV1, EVI2B, EWSR1, EXO1, EXOC1, EXOC5, EXOSC9, EZH2, FAM111A, FAM111B, FAM13B, FAM171B, FAM177A1, FAM76B, FANCB, FANCD2, FANCI, FANCM, FAP, FAR1, FASTKD1, FASTKD2, FAT4, FBLN5, FBN2, FBXL3, FBXO11, FBXO3, FBXO30, FBXO5, FER, FERRY3, FGD4, FGF5, FGFR1OP2, FIGNL1, FLRT2, FNDC3A, FOXM1, FOXN2, FPGT, FRMD5, FSD1L, FUT8, FXR1, FZD6, G2E3, GABBR2, GALNT15, GALNT5, GALNT6, GALNT7, GAS2L3, GBP1, GCC2, GCFC2, GCNT4, GEN1, GGH, GGNBP2, GINS1, GIPC2, GLCE, GLIPR1, GLMN, GM2A, GMFB, GMNN, GNA13, GNAI3, GNG11, GNG2, GNPDA2, GNPTAB, GOLGA4, GOLGA5, GOLGB1, GOLIM4, GPBP1, GPD2, GPN3, GPNMB, GRIA3, GRIK2, GRK5, GTF2A1, GTF2F2, GTF2H1, GTPBP10, GTSE1, GUF1, GXYLT1, HACD1, HAT1, HAUS3, HAUS6, HDAC9, HECTD1, HECTD2, HELLS, HELZ, HERC1, HERC3, HERC4, HERC6, HEXB, HIF1A, HIPK3, HIVEP1, HIVEP2, HJURP, HLTF, HMCN1, HMGA2, HMGCR, HMGCS1, HMGN3, HMGXB4, HMMR, HNRNPA2B1, HNRNPH3, HOOK3, HPS3, HSD17B14, HSDL2, HSPB8, HSPH1, HYCC1, HYCC2, ICE2, IDE, IDI1, IFI30, IFIT5, IFNAR1, IFT74, IFT80, IFT81, IFT88, IGF2BP3, IKBIP, IL13RA2, IL6ST, INA, INHBA, INPP4B, INTS13, INTS2, INTS6, IPO7, IPO8, IQGAP1, IRAK3, IREB2, ITFG1, ITGA1, ITGA2, ITGA4, ITGA6, ITGA8, ITGB3, JAK2, JMJD1C, KAT2B, KAT6B, KCNQ5, KDM6A, KIAA0586, KIAA1549L, KIAA1586, KIF11, KIF13A, KIF14, KIF15, KIF18A, KIF1B, KIF20B, KIF23, KIF2C, KIF3A, KIF4A, KIF5B, KIN, KIT, KITLG, KLF3, KLF4, KLHL9, KMT2C, KMT2E, KNL1, KNTC1, KPNA3, KPNA4, KRAS, KRIT1, KRR1, KTN1, KYAT3, LAMA4, LAMB1, LAMC1, LAMP2, LAMTOR3, LARP1B, LARP4, LBR, LCOR, LCORL, LDB2, LDLR, LEO1, LEPR, LGALS3, LGR4, LIFR, LIG4, LIN54, LIN7C, LMNB1, LNPEP, LNX1, LPCAT2, LPIN1, LRBA, LRCH2, LRIG3, LRP12, LRPPRC, LRRC2, LRRCC1, LRRFIP2, LTBP1, LTN1, LUC7L3, LYAR, LYST, MACF1, MACIR, MAGOH, MALT1, MAN1A2, MAN2A1, MANEA, MAP1B, MAP3K5, MAP4K3, MAP4K5, MAPK6, MARCHF7, MASTL, MCCC1, MCM10, MCM4, MCM8, MDH1, MEF2C, MEIS1, MEIS2, MELK, MET, METAP2, METTL14, METTL4, MFN1, MFSD1, MGST1, MICU2, MIER1, MIER3, MIOS, MIS18A, MIS18BP1, MKI67, MKLN1, MLLT10, MMP1, MMP16, MMP3, MMS22L, MMUT, MND1, MOB1B, MON2, MORC3, MOSPD1, MOXD1, MPDZ, MPHOSPH10, MPHOSPH6, MPHOSPH8, MPHOSPH9, MRE11, MREG, MRTFB, MSANTD4, MSH2, MTBP, MTCL3, MTERF2, MTF2, MTIF2, MTM1, MTMR6, MYNN, MYO1B, MYO5A, MYO6, MYO9A, MYOF, N4BP2L2, NAA15, NAA16, NAA25, NAA50, NABP1, NAE1, NAPB, NAV2, NAV3, NBEAL1, NBN, NCALD, NCAM2, NCAPD3, NCAPG, NCAPG2, NCAPH, NCEH1, NCK1, NCKAP1, NCOA3, NDC80, NDUFA5, NECTIN3, NEDD1, NEDD4, NEIL3, NEK1, NEK3, NEMF, NEXN, NF1, NFAT5, NHLRC2, NIN, NIPAL2, NIPBL, NKIRAS1, NKTR, NLGN1, NMD3, NOAZFP, NOL8, NPAT, NPC2, NPHP3, NPR3, NR1D2, NRDC, NRP1, NSD3, NSRP1, NT5E, NTNG1, NUCB2, NUCLEOLIN, NUF2, NUP107, NUP35, NUSAP1, OBI1, ODF2L, ODR4, OFD1, OPA1, ORC3, ORC6, ORMDL1, OSBPL11, OSBPL1A, OSBPL3, OSBPL8, OSTF1, OSTM1, OTUD4, OXCT1, OXR1, OXTR, PAG1, PALS1, PAMR1, PAN3, PAPOLA, PARPBP, PBK, PBRM1, PBX3, PCDH18, PCF11, PCM1, PCNX4, PCYOX1, PDCD10, PDGFRA, PDP1, PDS5A, PDS5B, PER3, PEX3, PGAP1, PGM2L1, PHF11, PHF20L1, PHF3, PHF6, PHIP, PHKB, PHLDA1, PHTF2, PHYH, PI4K2B, PIBF1, PIGB, PIGK, PIGN, PIK3CA, PIK3R1, PIK3R3, PIP4P2, PITPNC1, PKN2, PLA2R1, PLAT, PLCB1, PLCB4, PLEK2, PLEKHA5, PLK1, PLK4, PLRG1, PLXNC1, PMPCB, PNISR, PNPT1, PODXL, POGLUT3, POLA1, POLE2, POLK, POLQ, POLR3F, PON2, POT1, PPAT, PPHLN1, PPIP5K2, PPM1B, PPP1CC, PPP1R12A, PPP2R3A, PPP2R3C, PPP4R4, PPWD1, PRC1, PRELID3B, PRKAA1, PRKAR2B, PRKD3, PRKDC, PRKG1, PRKG2, PRLR, PROS1, PRP4K, PRPF18, PRPF38B, PRR16, PRRC2C, PRTFDC1, PRUNE2, PSMA4, PSMC3IP, PSMD1, PSMD14, PSME4, PTBP2, PTGER2, PTPN11, PTPN13, PUM3, PUS7L, QDPR, QPCT, QSER1, RAB11A, RAB11FIP2, RAB22A, RAB23, RAB31, RAB5A, RAB7A, RAB8B, RABEP1, RABGAP1, RAC2, RACGAP1, RAD17, RAD18, RAD21, RAD23B, RAD50, RAD54B, RADX, RAI14, RALGPS2, RANBP2, RAPGEF6, RASA1, RASA2, RASSF8, RB1, RB1CC1, RBBP6, RBBP8, RBL1, RBM25, RBM26, RBM41, RC3H2, RCAN2, RCAN3, RCBTB1, RCBTB2, RCN2, RECQL, RELCH, RELN, REV3L, RFC1, RFC3, RFC4, RFX8, RGL1, RGMB, RICTOR, RIF1, RIGI, RIMOC1, RIOK1, RMDN2, RMI1, RND3, RNF152, RNF182, RNF19A, RNF6, RNMT, ROCK1, ROCK2, RP2, RPAP3, RPGR, RPP40, RPS6KA3, RPS6KB1, RRAGC, RRM2B, RSRC1, RSRC2, RSU1, RUFY2, RUMY4, SAAL1, SACS, SAMD9, SAMD9L, SAMHD1, SANBR, SASS6, SAXO6, SBNO1, SC5D, SCAF11, SCAPER, SCFD1, SCIN, SCLT1, SCML1, SCP2, SCPEP1, SCRN3, SCYL2, SCYL3, SDCBP, SEC62, SECISBP2L, SELENBP1, SEMA3A, SENP6, SENP7, SERINC1, SERPINB2, SETD2, SETD4, SETDB2, SETX, SF3B1, SFRP1, SGCD, SGIP1, SGK3, SGO1, SGO2, SGTB, SH3BGRL, SHC3, SHCBP1, SHOC2, SHTN1, SIRT1, SKA1, SKA3, SKAP2, SKIC3, SKOR1, SLC12A2, SLC20A1, SLC25A12, SLC25A24, SLC25A32, SLC25A46, SLC30A9, SLC35E3, SLC35F5, SLC36A4, SLC38A4, SLC38A6, SLC38A9, SLC44A1, SLC4A4, SLC4A8, SLC6A15, SLC7A8, SLC9A9, SLF2, SLFN12, SLFN5, SLIT2, SLK, SLMAP, SLTM, SMAGP, SMARCA1, SMARCA5, SMARCAD1, SMC1A, SMC2, SMC3, SMC4, SMC5, SMC6, SMG1, SNRNP48, SNX13, SNX14, SNX16, SNX2, SNX7, SOAT1, SOCS4, SOS1, SOS2, SP100, SPAG5, SPAG9, SPART, SPG11, SPRED1, SPRYD7, SPTBN1, SRBD1, SREK1, SREK1IP1, SRFBP1, SRPX, SRSF11, SRSF2, SRSF5, SS18, SSH2, SSX2IP, STAG1, STAG2, STARD4, STARD5, STIL, STK17A, STK3, STMN1, STRBP, STRN, STRN3, STS, STX7, STXBP3, SUCLG2, SUCO, SULF1, SUPT16H, SUPT20H, SUV39H2, SUZ12, SVIL, SWAP70, SYAP1, SYF2, SYNE2, SYNJ1, SYTL2, TAB2, TAF1B, TAF2, TAOK1, TAOK3, TARDBP, TAX1BP1, TBC1D15, TBC1D23, TBC1D8, TBC1D8B, TBK1, TCERG1, TCF12, TCF19, TDP2, TENT2, TEX30, TFAP2C, TFPI, TFPI2, TFRC, TGFBR2, TGFBR3, THBD, THOC1, THOC2, THOC7, THUMPD1, TIA1, TIPARP, TIPIN, TLK1, TLR3, TM9SF3, TMEFF1, TMEM123, TMEM131L, TMEM135, TMEM144, TMEM171, TMEM38B, TMEM97, TMF1, TMOD2, TMOD3, TMPO, TMTC3, TMX1, TMX3, TNKS2, TNRC6A, TOB1, TOGARAM1, TOP1, TOP2A, TOP2B, TOPBP1, TOPORS, TPP2, TPR, TPX2, TRAPPC8, TRIM2, TRIM23, TRIM24, TRIM33, TRIM37, TRIP11, TRIP13, TRMT10C, TRPC4, TRPM7, TSLIG3A, TSNAX, TTC14, TTF1, TTK, TTLL7, TUBGCP5, TUT7, TWSG1, TXLNG, TXNDC9, TYMS, UACA, UBA5, UBA6, UBE2V2, UBE2W, UBL3, UBR1, UBR2, UBR3, UBR5, UBXN4, UCHL3, UCHL5, UEVLD, UGGT2, UGP2, UHMK1, UPF2, USO1, USP1, USP16, USP24, USP25, USP32, USP33, USP34, USP47, USP48, USP8, USP9X, USPL1, UTP11, UTP15, UTP20, UTP3, UTRN, UVRAG, VBP1, VCAN, VEZT, VIT, VPS13A, VPS13B, VPS13C, VPS26A, VPS35, VPS36, VPS41, VPS4B, VPS54, VRK1, VRK2, VTA1, WAPL, WASHC4, WASHC5, WDFY1, WDHD1, WDR19, WDR26, WDR47, WDR75, WDR76, WNK1, WRN, WWP1, XG, XPA, XPO1, XPO4, XRCC2, XRCC4, XRN1, YAF2, YME1L1, YTHDC1, YTHDC2, YTHDF3, ZBTB2, ZBTB41, ZC2HC1A, ZC3H13, ZC3H15, ZC3H7A, ZCCHC14, ZCRB1, ZDHHC13, ZDHHC21, ZEB1, ZEB2, ZFC3H1, ZFP1, ZFYVE16, ZGRF1, ZIC1, ZMPSTE24, ZMYM2, ZMYM5, ZNF106, ZNF107, ZNF195, ZNF254, ZNF267, ZNF273, ZNF280C, ZNF280D, ZNF302, ZNF326, ZNF33A, ZNF350, ZNF354B, ZNF385D, ZNF420, ZNF449, ZNF451, ZNF510, ZNF569, ZNF638, ZNF644, ZNF776, ZNF83, ZNF84, ZNHIT6, ZRANB2, ZWILCH, ZWINT, ZZZ3
Column: pone.0059056.s005.xlsx-TS3-DD_genes_down-Table_S3_Genes_that_show_lower_gene_expression_in_DD_samples_with_a_p-value_of_0_05_and_a_fold_change_of_2
Caption: Genes that show lower gene expression in DD samples with a p-value of <0.05 and a fold change of >2. (XLSX)  Click here for additional data file

Genes (9): COL15A1, FGF9, FST, INHBA, KIF14, KIF23, KRT34, MPP1, STAT1
Column: pone.0059056.s003.xlsx-Table_S1_DD_primers-Table_S1_PCR_primer_sequences
Caption: All primer sequences for candidate exons or genes (see **Table S1**)  PCR primer sequences. (XLSX)  Click here for additional data file

Genes (300): ABCA3, ABCB6, ABCC3, ABHD16A, ABLIM1, ABTB1, ACSS1, ADAM15, ADAMTS10, ADAMTS2, ADAMTS3, ADGRA2, ADM2, AJUBA, ALPL, AMOTL2, ANGPTL4, ANK3, ANKRD13B, ANKRD37, ANKZF1, APH1A, APLN, ARFGEF3, ARHGAP28, ARHGEF19, ARHGEF2, ASPHD2, B4GALT2, BOK, BSCL2, CACNG6, CADM1, CADM4, CALCB, CBS, CCN1, CD70, CDR2L, CGREF1, CHAC1, CHI3L1, CHP2, CHST6, CILP, CILP2, CLMN, CMTM3, COL15A1, COL4A1, COL4A2, COL4A4, COL5A1, COL5A2, COMP, COXFA4L2, CPA4, CPZ, CRIP2, CRLF1, CRYBB3, CSF2RB, CTDSP1, CTU1, CXCL16, CYGB, DACT1, DAPK1, DDIT4, DDX51, DEPP1, DGKD, DHRS13, DPYSL4, ECI1, ECSIT, EFEMP1, EFNA3, EFNB3, EIF4EBP1, ELAPOR2, ELN, EPB41L4A, EXOSC5, EYA4, FAM174B, FASTK, FBP1, FCN2, FGF11, FGF9, FKBP10, FKBP4, FMOD, FOSL2, FOXP1, FPGS, FZD1, GALNT13, GALNT18, GATA6, GATD3, GDPD5, GGT7, GMDS, GMEB2, GPI, GPR176, GPT2, GSC, GTPBP2, GYS1, H1-2, H1-4, H4C16, H4C3, HACL2, HDHD5, HEXD, HILPDA, HOXA13, HYOU1, IER3, IER5L, IGSF8, IL26, IL27RA, IMMP2L, IMPA2, IMPDH2, ITGA11, ITGB2, ITM2C, KCND3, KCNG1, KCNH1, KCNJ12, KCNK7, KCNT2, KCTD15, KDM4B, KLHL35, KLK9, KRT34, LMBR1L, LONP1, LOXL2, LOXL3, LRRC23, LSP1, MAF, MAPK11, MAZ, ME3, MEIS3, MELTF, METTL25B, MIF, MKNK2, MLLT1, MNMIP1, MOCOS, MPP7, MRPL12, MRPL17, MSC, MTA1, MTFP1, MTHFD2, NAALADL1, NALCN, NDRG1, NDUFS7, NEDD9, NFKBIZ, NLGN4X, NLRX1, NOL3, NRCAM, NRG1, NT5DC2, NTMT1, NTRK2, NTRK3, NUAK1, NUBP2, PALM, PAPPA2, PCK2, PDK1, PDK3, PDLIM3, PEX10, PEX6, PFKFB3, PFKFB4, PFKL, PGM1, PHB1, PHGDH, PHPT1, PKNOX2, PLOD2, PPM1M, PPP1R1C, PPP2R2B, PRG4, PROK2, PTGES2, PTPN3, PTPRD, PTPRO, PTPRU, PVR, QSOX1, RBCK1, RBP4, RCAN1, RCC1, RCC2, RCOR2, RDH10, RGL2, RNF41, RNH1, RNPEPL1, RSPO1, RUBCNL, RUSF1, SBF1, SBNO2, SCRG1, SEL1L3, SEMA3B, SERPINA3, SERPINH1, SESN2, SFRP4, SIAH2, SIK1, SLC13A3, SLC2A1, SLC2A5, SLC33A2, SLC48A1, SLC6A9, SLC75A1, SLC7A5, SMO, SMOC2, SOCS3, SORBS2, SORCS2, SOX4, SPAG4, SPON1, SSTR3, ST3GAL3, STAC, STK32C, STXBP2, SULF2, SYBU, SYNPO, SYT7, TBL2, TEX47, TFAP2B, THBS3, THBS4, TIAM2, TLE2, TM6SF1, TMEM121, TMEM132A, TMEM134, TNIP1, TP53I11, TPD52L1, TPSD1, TRIB2, TRIB3, TSC22D3, TSPAN17, TUFM, TXNIP, TYMP, UNC5B, VASH1, VCAM1, VLDLR, VWA5A, WARS1, WAS, WDR18, WDR54, WNT2, YBX2, ZNF395, ZNF581
Column: pone.0059056.s004.xlsx-TS2-DD_genes_up-Table_S2_Genes_that_show_higher_gene_expression_in_DD_samples_with_a_p-value_of_0_05_and_a_fold_change_of_2
Caption: fold changes exceeding 2.0 in DD (Tables 1, 2: top 50 and Tables S1, **S2**)  Genes that show higher gene expression in DD samples with a p-value of <0.05 and a fold change of >2. (XLSX)  Click here for additional data file

Paper: PMC3595223
